Gene lists read by software from the paper's tables and supplementary files (Rummagene). Names were converted to human gene symbols, whatever the organism studied; row order is not kept.

Genes (1571): AAK1, ABCA4, ABCC5, ABCC9, ABHD5, ABL1, ABLIM3, ACBD6, ACSF2, ACSL3, ACSS3, ACTA2, ACTB, ACTG1, ACTN1, ACTN4, ACTR2, ADAM10, ADAM12, ADAM15, ADAM19, ADAM9, ADAMTS1, ADAMTS12, ADAMTS14, ADAMTS16, ADAMTS5, ADARB1, ADCY7, ADCY9, ADGRA2, ADGRA3, ADGRB3, ADGRV1, ADM, ADORA2B, ADRA1B, ADRB1, ADRB2, AEBP2, AFAP1, AFF3, AGMO, AGPAT2, AGPS, AHDC1, AHNAK, AHNAK2, AHRR, AIG1, AIM2, AJAP1, AJUBA, AK5, AKAP13, AKT3, ALCAM, ALPK2, ALPL, AMPH, ANGPT1, ANGPTL4, ANK1, ANKH, ANKHD1, ANKRD1, ANKRD13A, ANKRD27, ANKRD44, ANKRD46, ANLN, ANO2, ANO5, ANO6, ANP32A, ANTXR1, ANTXR2, ANXA1, ANXA11, ANXA2, ANXA5, AOX1, AP1S3, AP2S1, AP3D1, AP3S1, APBB1IP, APCDD1L, APELA, APOLD1, APPL2, ARHGAP18, ARHGAP22, ARHGAP29, ARHGEF28, ARID5B, ARL2, ARL3, ARL4C, ARMC9, ARMCX1, ARNT2, ASAP2, ASAP3, ASB1, ASF1B, ASPM, ASS1, ATF2, ATG4D, ATM, ATOX1, ATP10A, ATP10D, ATP1B1, ATP2B4, ATP8B1, ATP9A, AURKB, AVPI1, AXIN1, AXL, B3GALT5, B4GALNT3, BACE2, BACH1, BAD, BAHCC1, BBX, BCAP29, BCAR3, BCL10, BCL2L1, BDNF, BECN1, BEX1, BICD1, BLM, BLOC1S1, BMP5, BMPER, BNC1, BNIP3, BNIP3L, BRI3, BRIP1, BRPF3, BTBD9, BTNL9, BUB1, BYSL, C11orf24, C11orf68, C12orf75, C16orf95, C19orf12, C1GALT1, C1QL1, C2CD5, C5AR2, C5orf46, C6orf132, C6orf141, C6orf89, CA12, CACNA1A, CACNA1C, CACNA1H, CACNA2D1, CACNA2D4, CACNB2, CADM1, CALD1, CALM1, CALM2, CALR, CALU, CAMK2N1, CANX, CAPG, CAPN2, CAPRIN2, CARNMT1, CASS4, CAV1, CAV2, CBX5, CC2D1A, CCDC152, CCDC167, CCDC80, CCND3, CCNE1, CCSER1, CCSER2, CCT3, CCT8, CD109, CD163L1, CD2AP, CD302, CD40, CD44, CD58, CD59, CD63, CD82, CD9, CD99, CDA, CDC14B, CDC42, CDC42BPA, CDC42EP3, CDC5L, CDCA7, CDH13, CDH15, CDH2, CDH3, CDH4, CDH6, CDK5RAP2, CDK6, CDKN1A, CDKN2A, CDV3, CDYL2, CEBPB, CEBPD, CECR2, CELF1, CELF2, CEMIP, CENPA, CENPQ, CEP135, CEP152, CEP55, CERS2, CFL2, CFLAR, CHAF1B, CHCHD7, CHD3, CHD4, CHD6, CHD7, CHIC2, CHN1, CHRDL1, CHSY1, CIC, CITED2, CKAP2L, CKAP4, CKS2, CLASP1, CLCN4, CLIP4, CLMP, CLOCK, CLTA, CLTC, CLU, CMC2, CMTM8, CMTR1, CNN1, CNN3, CNPY3, CNRIP1, CNTROB, COBL, COL12A1, COL13A1, COL1A1, COL26A1, COL4A1, COL4A2, COL5A1, COL6A1, COL6A2, COL6A3, COL7A1, COL8A1, COMMD7, COMMD8, COMT, COQ8A, CORO1C, COTL1, COX5A, COX6C, COX7A2L, CPA4, CPE, CPNE7, CRABP2, CREB3L1, CREB5, CRIM1, CRISPLD2, CROCC, CSF1, CSMD2, CSNK1E, CSNK1G1, CSPG4, CSRP1, CSRP2, CSTB, CTHRC1, CTSB, CTSC, CTSZ, CTTNBP2NL, CUL4B, CUL9, CUTA, CUX1, CXADR, CXCL14, CYB5R3, CYBA, CYP1B1, CYP24A1, CYTL1, DAB2, DAP, DAPK2, DCAF17, DCAF4, DCAF6, DCBLD1, DCLK2, DCTN3, DDA1, DDAH1, DDR2, DDX5, DDX60L, DENND2A, DENND4A, DENND5A, DEPTOR, DERA, DERL2, DHRS7, DIAPH3, DKK1, DKK3, DLGAP4, DLX2, DLX5, DNAH11, DNAH2, DNAJC15, DNER, DNM1, DNM1L, DNMBP, DOCK10, DOCK2, DOCK3, DOCK9, DOT1L, DPEP3, DPM1, DPP4, DPP7, DPP8, DPP9, DPY19L1, DPY19L4, DPYSL2, DPYSL3, DRAM1, DRC8, DST, DSTYK, DUSP10, DUSP14, DUSP16, DUSP4, DUSP5, DUSP6, DYNLRB1, DYNLT1, DYRK4, DYSF, E2F7, EBAG9, EBF1, EDN1, EFEMP1, EFHC1, EGFL7, EHBP1, EHMT1, EIF1, EIF2S2, EIF3E, EIF3F, EIF3G, EIF3H, EIF3I, EIF4G1, EIF6, ELAC2, ELK3, ELOVL5, EMC2, EMP1, ENAH, ENC1, ENO1, ENPP1, ENPP4, ENTPD4, ENY2, EPAS1, EPB41L3, EPB41L5, EPCAM, EPDR1, EPG5, EPHA2, EPHA4, EPHA6, EPHB1, EPHB2, EPHX1, EPOR, EPS8, ERC1, ERLIN2, ERP44, ESD, ESYT2, ETNK1, ETS1, ETV1, ETV4, ETV6, ETV7, EVA1A, EVA1C, EVC2, EVI5L, EXD3, EXOC1, EXPH5, EXT1, EXT2, EYA4, EZR, FADS2, FADS3, FAM107B, FAM111A, FAM111B, FAM114A1, FAM167A, FAM171B, FAM180A, FAM20C, FAM221A, FAM81A, FANCC, FANCE, FANCI, FAP, FARP1, FASN, FBF1, FBLN1, FBN1, FBXO17, FBXO9, FDPS, FERRY3, FEZ2, FGD4, FGF1, FGF5, FHAD1, FHL1, FHL2, FHOD3, FKBP1A, FKBP4, FKBP5, FLI1, FLNA, FLNC, FLT1, FLVCR1, FMN1, FMN2, FMNL1, FMNL3, FN1, FNBP1, FNIP2, FOLR1, FOSL1, FOSL2, FOXC2, FOXK2, FOXP2, FOXP4, FRMD4A, FRMD5, FST, FSTL3, FTH1, FTO, FUCA2, FZD2, FZD5, GABRA3, GABRB2, GADD45A, GALNT2, GALNT5, GAPDH, GAS6, GATA3, GATAD2B, GBP1, GCNT1, GCNT2, GDF15, GDPD1, GEM, GFOD2, GFPT2, GFRA1, GGCX, GHITM, GHR, GJC1, GLI2, GLIPR1, GLIS1, GLO1, GLP2R, GLRX, GLT8D2, GNAQ, GNAS, GNG12, GNGT2, GOLGA7, GORASP2, GPATCH11, GPC3, GPNMB, GPR156, GPR173, GPR176, GPR39, GPRC5C, GPX4, GRB2, GREM1, GSE1, GSTA4, GSTO1, GTF2F2, GTF2H5, GTF2IRD1, GTPBP2, GTSE1, GUCA1B, GYPC, HACD1, HAGHL, HAPLN1, HAT1, HDAC2, HEATR1, HEBP2, HEG1, HELLS, HEXB, HHAT, HHIP, HHIPL2, HIP1, HIPK2, HIVEP2, HJURP, HK1, HLA-B, HLCS, HMCN1, HMGA1, HMGA2, HMGB1, HMGN1, HNMT, HOMER1, HOPX, HOXB2, HOXD11, HRH1, HRH2, HRK, HS3ST3A1, HS3ST5, HSBP1, HSD17B2, HSF1, HSP90AA1, HSP90AB1, HSP90B1, HTR2C, HTRA3, HUNK, ICE2, ID1, ID2, IDH2, IDS, IER2, IER3, IFFO1, IFI16, IFITM5, IGDCC3, IGDCC4, IGF2BP1, IGFBP3, IGFBP4, IGFBP7, IGSF10, IL11, IL13RA2, IL18, IL1B, IL1R1, IL6, IL6R, IL7, ILK, IMMP2L, ING4, INHBA, INO80, INSR, INTS8, INTU, IQGAP1, IQGAP2, IREB2, IRS1, ISG20, ISLR, ITGA1, ITGA11, ITGA2, ITGA3, ITGA5, ITGA9, ITGAE, ITGAV, ITGB1, ITGB5, ITGB8, ITGBL1, ITPR1, ITPR2, IWS1, JAG2, JAM2, JAZF1, JPH2, KANK2, KATNAL1, KCNE4, KCNG1, KCNG3, KCNH1, KCNH2, KCNIP3, KCNK2, KCNMA1, KCNN4, KCNS3, KCTD16, KCTD2, KCTD20, KDELR2, KDM6B, KEAP1, KHDRBS3, KIAA1549L, KIF14, KIF21A, KIF22, KIF26B, KIF5C, KIFC3, KIRREL3, KLF12, KLF2, KLHL5, KLRG2, KPNB1, KREMEN2, KRI1, KRT33B, KRT8, KRT80, KRTAP2-3, KSR2, KTN1, L1CAM, LAMA1, LAMA2, LAMA4, LAMA5, LAMB1, LAMC3, LAMP2, LAPTM4B, LASP1, LAYN, LBH, LBR, LCORL, LCP1, LENG8, LEPROT, LETM2, LGALS1, LGALS3, LIF, LIMA1, LIMS1, LINGO1, LIPA, LMCD1, LMO3, LMO7, LOX, LOXL1, LOXL2, LPAR1, LPIN2, LPXN, LRP6, LRP8, LRRFIP1, LSM1, LSM8, LTBP1, LUM, LURAP1L, LY6E, LY96, LYPD1, LYPD6, LYPD6B, LYST, LZTS1, MAEA, MAF, MAFF, MAMDC2, MAML2, MAN1B1, MAN2C1, MANBA, MANBAL, MAP1B, MAP2K3, MAP2K4, MAP2K5, MAP3K14, MAP3K7CL, MAP4K4, MAP7D3, MAP9, MAPK14, MARCKS, MARK2, MARK4, MATN2, MBP, MCFD2, MCM3, MCM4, MCTP1, MCTP2, MCU, MDFI, MDGA1, MDM4, ME1, MEA1, MED20, MED30, MELTF, MEST, MET, METAP1D, METTL8, MGAT4A, MGAT5B, MGLL, MICAL2, MICU3, MIF4GD, MKNK2, MLPH, MMADHC, MME, MMP14, MMP2, MMP28, MOK, MOSPD1, MPP1, MPP4, MPRIP, MPV17, MPZL1, MRGPRF, MRPL14, MRPL15, MRPL2, MRPL33, MRPL58, MRPS10, MSRB3, MT1E, MT1M, MT2A, MTCH1, MTCL1, MTDH, MTPN, MTUS1, MVP, MX1, MXRA5, MXRA7, MXRA8, MYC, MYEOV, MYH10, MYH13, MYH14, MYH9, MYL1, MYL12A, MYL12B, MYL6, MYL9, MYLK, MYO1C, MYO3A, MYO5C, MYO9A, MYO9B, MYOCD, MYOF, MYOM3, MYPN, MYRF, N4BP1, NAA38, NAA50, NAP1L2, NAV2, NCAM1, NCAPG, NCEH1, NCF2, NCKAP5, NCS1, NDEL1, NDUFA12, NDUFA9, NDUFAF6, NDUFC1, NDUFC2, NECTIN3, NEDD4L, NEDD9, NEFH, NEGR1, NELFB, NELL1, NETO1, NEXN, NF2, NFATC2, NFATC2IP, NFATC3, NFE2L1, NFE2L3, NFKBIE, NGF, NGFR, NHLH2, NHS, NID1, NKAIN3, NLGN1, NLGN4X, NLRP1, NLRP10, NME3, NMI, NMNAT2, NMT1, NNMT, NOP2, NOS1AP, NOTCH1, NOVA1, NPAS2, NPC1, NPC2, NPTXR, NR2F2, NRARP, NREP, NRG1, NRK, NRP1, NRP2, NSD1, NSF, NSFL1C, NSMF, NT5C2, NT5DC3, NT5E, NTF3, NTN1, NTN4, NTNG1, NTRK3, NUAK1, NUCB2, NUDT2, NUDT3, OARD1, OBSCN, OCA2, OCIAD1, OCIAD2, ODC1, OLFM2, OPHN1, OPRD1, OSER1, OSMR, OXR1, P4HA2, PABPC1, PACRG, PACS1, PAICS, PAK3, PALLD, PANX3, PAPPA, PAPSS2, PAQR8, PARD3, PARD3B, PARD6B, PARVA, PBX1, PBX4, PCDH7, PCGF5, PCMTD1, PCSK6, PCSK7, PDCD1LG2, PDCL3, PDE3A, PDE4B, PDE7A, PDGFA, PDGFRB, PDK2, PDLIM1, PDLIM2, PDLIM4, PDLIM7, PDP1, PDPN, PDXK, PEAK1, PENK, PEPD, PERP, PET100, PEX39, PFDN2, PFDN4, PFN1, PGGHG, PGLS, PGM2, PGM3, PHACTR2, PHLDA1, PHLDB1, PHLDB2, PIAS1, PIF1, PIK3CD, PIM1, PIN4, PIP5K1B, PITPNC1, PKIG, PKP2, PLA2G7, PLAC1, PLAC8, PLAG1, PLAGL1, PLAT, PLAU, PLCB4, PLCXD3, PLEKHA2, PLEKHA5, PLEKHM3, PLEKHO1, PLOD2, PLPP1, PLPP2, PLPP4, PLXDC2, PMEPA1, PMP22, PNKP, POGZ, POLE4, POLG, POP1, POU2F1, POU3F2, PPARD, PPARGC1B, PPFIA2, PPFIBP1, PPFIBP2, PPIL1, PPM1E, PPP1CB, PPP1R12A, PPP1R12B, PPP1R14B, PPP1R15A, PPP2R5A, PRDX2, PREX1, PRICKLE2, PRIM2, PRKAR1A, PRKCE, PRKCSH, PRKCZ, PRKD2, PRKDC, PRMT2, PRMT8, PRNP, PROCR, PROS1, PRR16, PRRC2B, PRRX1, PRRX2, PRSS23, PSAP, PSAT1, PSG5, PSG8, PSMB2, PSMC5, PSMD1, PSMD12, PTMA, PTP4A3, PTPN1, PTPN14, PTPN21, PTPRC, PTPRE, PTPRF, PTPRM, PTPRN, PTPRR, PTTG1IP, PUM1, PXDN, PXDNL, PXN, RAB22A, RAB27B, RAB31, RAB32, RAB3B, RAB6A, RAB8A, RABL6, RAC1, RAC2, RAC3, RAD21, RAD51AP1, RAD51B, RAI1, RAI14, RALA, RALBP1, RAMP1, RANGRF, RASGEF1A, RASGRF1, RASGRF2, RB1CC1, RBBP6, RBM20, RBM47, RBP1, RBPJ, RBX1, RCAN1, RCAN2, RCN1, RCOR2, RCOR3, RECQL, REST, RFX1, RFX8, RGMB, RGS16, RGS9, RHBDD1, RHBDL2, RHOBTB3, RHOJ, RIDA, RIMS1, RIN2, RIPK2, RND3, RNF111, RNF114, RNF17, RNF175, RNF19A, RNF207, RNF212, RNF38, RNF8, ROR1, ROR2, RPAIN, RPGRIP1L, RPL10, RPL10A, RPL13, RPL23, RPL26, RPL37A, RPL38, RPP25, RPP25L, RPRD2, RPS10, RPS20, RPS24, RPS4X, RPS5, RSPO2, RTKN2, RTN4, RTN4RL2, RUNX1, RXFP1, RXRA, S100A10, S100A11, S100A16, S100A4, S100A6, S100Z, SACK1D, SAMD11, SAMD12, SAMD3, SAMD4A, SAMD5, SAP25, SAPCD2, SASH1, SCARB1, SCARB2, SCMH1, SCN8A, SCN9A, SCO1, SCOC, SCPEP1, SCRN1, SCUBE1, SDC2, SDC4, SEC14L1, SEMA3A, SEMA3C, SEMA4D, SEMA5A, SEMA7A, SERBP1, SERINC3, SERPINB2, SERPINB7, SERPINB8, SERPINE1, SETD5, SETDB1, SF3B6, SFRP1, SFT2D1, SGCB, SGIP1, SGK1, SH2B3, SH2D5, SH3D19, SH3GLB2, SH3RF3, SH3TC2, SHANK2, SHC3, SHISA9, SHROOM2, SIGLEC15, SIGMAR1, SIK3, SIN3A, SKA2, SLAIN2, SLC10A4, SLC12A7, SLC14A1, SLC16A7, SLC20A2, SLC22A15, SLC22A23, SLC24A3, SLC25A12, SLC25A24, SLC25A36, SLC27A5, SLC29A2, SLC2A1, SLC2A12, SLC2A3, SLC35B1, SLC35B2, SLC35F3, SLC35F6, SLC39A11, SLC43A3, SLC4A1AP, SLC4A2, SLC4A8, SLC7A5, SLCO3A1, SLF2, SLFN11, SLIT2, SMAD3, SMAGP, SMG1, SMG5, SMG7, SMIM10, SMIM19, SMS, SMURF2, SNRPC, SNX29, SNX4, SNX7, SOCS5, SOD3, SORT1, SOX2, SOX9, SP3, SPARC, SPATS2L, SPC24, SPECC1, SPIDR, SPIN1, SPINK2, SPOCK1, SPON2, SPP1, SPRED2, SPTBN1, SPTLC3, SQSTM1, SRF, SRGAP1, SRGN, SRP72, SRPX2, SRRM2, SRSF3, SSH1, SSH2, SSPN, SSR3, ST6GALNAC3, ST6GALNAC5, ST8SIA1, ST8SIA2, STARD13, STARD3NL, STAU1, STAU2, STK3, STK32B, STK38, STMN1, STMN2, STON2, STRA6, STX3, STX8, SUCLG2, SUGCT, SUMO2, SUMO3, SUSD4, SVIL, SYBU, SYCP2, SYNJ2, SYNPO2, SYTL2, TACC1, TAF11, TAF8, TAGLN2, TAOK3, TAX1BP1, TAX1BP3, TBC1D16, TBC1D19, TBC1D22B, TBCC, TBL1XR1, TBX15, TBX3, TCEA1, TCEAL1, TCF3, TCF7L1, TEAD1, TEAD3, TERT, TES, TET1, TEX10, TFDP2, TFPI, TGFB2, TGFBI, TGFBR2, TGFBR3, TGIF1, TGM2, TGOLN2, THADA, THBS1, THBS2, THY1, TICRR, TIGAR, TIMM13, TIMP2, TIMP3, TK2, TLE1, TLK1, TM4SF1, TM9SF3, TMBIM6, TMED1, TMEM107, TMEM119, TMEM14A, TMEM165, TMEM178B, TMEM184B, TMEM184C, TMEM192, TMEM200A, TMEM245, TMEM255A, TMEM255B, TMEM63B, TMEM63C, TMEM67, TMEM9, TMSB10, TMSB4X, TMTC1, TMTC2, TNC, TNFRSF1A, TNFRSF21, TNFSF4, TNIP1, TNK2, TNS3, TOMM34, TOMM70, TOP1, TOX, TOX2, TP53I3, TP53RK, TPM1, TPM4, TPT1, TRABD2A, TRAF2, TRAF3, TRAM2, TRIM28, TRIM8, TRIO, TRIOBP, TRPM2, TRPS1, TSHZ3, TSN, TSPAN18, TSPAN2, TSPAN3, TSPAN5, TTYH3, TUBA1C, TUBB3, TUBB4B, TUBB6, TWSG1, TXNDC11, TXNRD2, UBALD2, UBAP1, UBAP2, UBASH3B, UBC, UBE2C, UBE2E2, UBE2L3, UBE2R2, UBE2V1, UBE2V2, UBQLN1, UBQLN4, UBTD1, ULBP2, ULK4, UNC5B, UNC5D, UQCRFS1, URI1, USP13, USP3, USP43, USP46, USP49, UTP23, UTRN, UXS1, VAMP5, VANGL1, VAT1L, VAV3, VCL, VDAC2, VDAC3, VEGFA, VEPH1, VGLL3, VIM, VIT, VMP1, VPS13A, VPS13B, WBP2, WDR1, WIPF1, WNK2, WNT5A, WNT5B, WNT9A, WSB2, WWC1, WWP2, XDH, XKR6, YARS2, YBX3, YIPF3, YPEL5, YWHAB, YY1AP1, ZBTB38, ZBTB7B, ZCCHC24, ZFAND3, ZFP36L1, ZFPM2, ZHX3, ZMIZ1, ZMYM2, ZMYM4, ZMYND11, ZNF100, ZNF18, ZNF254, ZNF318, ZNF365, ZNF404, ZNF486, ZNF557, ZNF608, ZNF609, ZNF625, ZNF675, ZNF677, ZNF681, ZNF682, ZNF69, ZNF699, ZNF710, ZNF732, ZNF737, ZNF804A, ZNF90, ZNF91, ZNF93, ZNFX1, ZSWIM4, ZSWIM6
Column: cd-25-0237_supplementary_table_s10_suppst10.xlsx-Multiome_EODvsLOD-gene

Paper: PMC12877751 (part 2 of 2)
